Gene lists read by software from the paper's tables and supplementary files (Rummagene). Names were converted to human gene symbols, whatever the organism studied; row order is not kept.

Genes (8): ADH1B, CADM2, CDH13, FTO, GCKR, RARB, TAS1R3, TBC1D5
Column: mmc1.pdf-2-Gene

Genes (6): APOC1, CADM2, CDH13, FGF21, FTO, TBC1D5
Column: mmc1.pdf-9-Gene

Paper: PMC12405901
